Paper: PMC12370562
Source: Rummagene, which extracts columns of genes from supplementary tables. Genes are given as human symbols even where the study used another organism, and not in the table's order.

Column: 11306_2025_2319_MOESM1_ESM.xlsx-Genes-Symbol
Genes (29): ADAMDEC1, AGR3, AKAP7, ATP2A3, C1orf115, CAMK2N1, CAPN5, CCL28, CLIC5, CPE, CREB3L1, FRMD3, GALNT12, GOLM1, ISX, ITM2C, NEDD4L, NXPE1, PARM1, PDCD4, PXDN, RAB27A, RNF186, S100A2, SLC6A8, SORL1, SPON1, TNFRSF11A, TXNIP

Column: 11306_2025_2319_MOESM1_ESM.xlsx-Proteins-Gene_ID
Genes (452): A1BG, A2M, ABI3BP, ACTB, ACTC1, ACTG2, ACTN1, ADA2, ADAMTS13, ADAMTSL4, ADGRF5, ADGRG6, ADIPOQ, AFM, AGT, AHSG, ALB, ALCAM, ALDH1A1, ALDH3A2, ALDOA, ALDOB, AMBP, AMY2A, ANG, ANGPTL3, ANPEP, ANTXR2, AOC3, APCS, APMAP, APOA1, APOA2, APOA4, APOB, APOC1, APOC3, APOC4, APOD, APOE, APOF, APOH, APOL1, APOM, APP, ARF5, ASAH1, ASGR2, ASS1, ATP5F1B, ATRN, AZGP1, B2M, B3GNT2, B4GAT1, BCHE, BLVRB, BPIFB1, BTD, C18orf63, C1QA, C1QB, C1QC, C1R, C1RL, C1S, C2, C3, C4A, C4BPA, C4BPB, C4B_2, C5, C6, C6orf120, C7, C8A, C8B, C8G, C9, CA1, CACNA2D1, CADM1, CALR, CASP14, CAT, CCDC3, CCL14, CCL18, CD109, CD14, CD163, CD44, CD5L, CD99, CDH13, CDH5, CDHR2, CETP, CFD, CFH, CFHR1, CFHR2, CFHR4, CFHR5, CFI, CFP, CHGA, CHL1, CKM, CLEC3B, CLU, CNDP1, CNTN1, COL18A1, COL1A1, COL1A2, COL6A1, COL6A3, COLEC10, COLEC11, COMP, CP, CPB2, CPN1, CPN2, CR2, CRISP3, CRP, CRTAC1, CSF1R, CST3, CST6, CSTA, CTSA, CTSS, DBH, DMBT1, DPEP2, DSC2, DSG1, DSG2, DSP, ECI1, ECM1, EEF1A1, EFEMP1, EIF4A2, ENG, ENO1, ENPP2, ERN1, ETFB, F10, F11, F12, F13A1, F13B, F2, F5, F7, F9, FAH, FBLN1, FBN1, FCGBP, FCGR3A, FCN2, FCN3, FCRL5, FETUB, FGA, FGB, FGFBP2, FGG, FGL1, FLG, FLG2, FLNA, FN1, FUCA1, FUCA2, G6PD, GAPDH, GAPDHS, GC, GCG, GGH, GLIPR2, GNPTG, GP5, GPLD1, GPX3, GRIP1, GRN, GSN, GSR, GSS, H2BC1, H6PD, HABP2, HADH, HBB, HBD, HBG1, HGFAC, HLA-A, HLA-C, HNRNPC, HNRNPUL2, HP, HPR, HPSE, HPX, HRG, HRNR, HSP90AA1, HSP90AB1, HSP90B1, HSPA1B, HSPA5, HSPA8, HSPD1, HSPG2, ICAM1, ICAM2, ICOSLG, IDH1, IGF1, IGF2, IGF2R, IGFALS, IGFBP2, IGFBP3, IGFBP4, IGFBP6, IGFBP7, IGLL1, IGLL5, IL1RAP, IL6ST, INHBC, ISLR, ITGA2B, ITGB1, ITIH1, ITIH2, ITIH3, ITIH4, JCHAIN, KIF21A, KIT, KLK11, KNG1, KPNA4, KRT1, KRT10, KRT14, KRT16, KRT18, KRT2, KRT31, KRT5, KRT6A, KRT6B, KRT74, KRT8, KRT9, LAMB1, LAMP1, LAMP2, LBP, LCAT, LCN2, LCP1, LDHA, LDHB, LGALS3, LGALS3BP, LMTK2, LPA, LRG1, LRP1, LTA4H, LTBP1, LTF, LUM, LYVE1, LYZ, MAN1A1, MAN2A1, MAOA, MASP1, MASP2, MBL2, MCAM, MEGF8, MGP, MINPP1, MMAB, MMP2, MMP9, MMRN1, MMRN2, MPO, MRC1, MST1, NCAM2, NEO1, NFKB1, NID1, NOTCH3, NPM1, NR3C1, NRP1, NUCB2, OAF, OIT3, OLFM1, ORM1, ORM2, PCOLCE, PCSK9, PCYOX1, PDCD6, PDIA3, PDIA6, PEBP4, PEPD, PF4, PFN1, PGK1, PGLYRP1, PGLYRP2, PI16, PIGR, PKM, PLG, PLTP, PLXDC2, PON1, PON3, POSTN, PPA2, PPBP, PPIA, PRDX1, PRDX2, PRDX6, PRG4, PROC, PROCR, PROS1, PROZ, PRSS1, PSMA5, PSMC3, PTGDS, PTGES3, PTPRG, PVR, PZP, QSOX1, RARRES2, RBP4, REG1A, RELN, RNASE1, RNASE4, RNH1, ROBO4, RPL12, RPS2, RPS6, RTN4RL2, S100A12, S100A16, S100A7, S100A8, S100A9, SAA1, SAA2, SAA2-SAA4, SBSN, SELENOP, SELL, SELP, SERPINA1, SERPINA10, SERPINA11, SERPINA3, SERPINA4, SERPINA5, SERPINA6, SERPINA7, SERPINC1, SERPIND1, SERPINF1, SERPINF2, SERPING1, SHBG, SIAE, SLC3A2, SNED1, SOD1, SOD3, SPARC, SPARCL1, SPP1, SPP2, SRGN, SRPRB, SSC5D, STAT3, STOX2, TAGLN2, TCN1, TF, TFF3, TFRC, TGFBI, THBS1, THBS4, TIE1, TIMP1, TIMP2, TLN1, TNC, TNFRSF1B, TRAF6, TREML1, TSPAN8, TTN, TTR, TUBA1C, TUBB, TXNDC5, UBB, UGT2B17, UMOD, UQCRC1, VASN, VCAM1, VCL, VIM, VNN1, VTN, VWF, YWHAE, YWHAZ, ZG16B, ZYX
